Gene lists read by software from the paper's tables and supplementary files (Rummagene). Names were converted to human gene symbols, whatever the organism studied; row order is not kept.

Genes (226): GEMIN2 H1-0 PHF10 YLPM1 DMBX1 PSMA4 UBE2R2 NOP14 AJAP1 ATP1A1 WDR46 IRX1 SLC7A1 SRSF3 CCNJL EIF6 LMX1B KCNA5 P4HA1 MED22 PPP1R10 TIMM13 DDIT3 DTX4 SAMD5 PRPS1 MEX3B MTHFD2 KRCC1 SLC7A3 JPH1 AARS1 FZD3 DHX32 MFAP2 YARS1 EPRS1 IVNS1ABP PPM1L MAP1LC3A WNT5A KMT2E SLC7A5 H1-10 SPRY2 UCK2 SPRY1 NARS1 WNT1 HSD17B8 VDAC1 MCRIP2 CKS2 CYC1 TARS1 MARCKS CYP20A1 TSPAN33 BOP1 MRPS23 WDR18 PPP1R11 GPT2 YAE1 BCAS2 SIPA1L1 SMIM13 ATRAID EEF1E1 KCTD12 GOT1 ZIC4 TSPAN4 RRP8 SLC29A1 RFX3 LRRTM3 SEMA3C FOXP4 GLIPR2 MKI67 NUAK2 LRRC8B CLNS1A ABLIM1 CLK1 REXO2 TASOR SLC30A3 NIPBL MRTO4 CHAC1 HERPUD1 POP5 NTF3 UCHL3 PAX8 PBDC1 FRA10AC1 NMT2 PSAT1 USP36 CYB5R1 ADM UTP14A RHNO1 DNAJC2 TIPARP ARID2 WNT9A GSDME PPM1G MIA2 YBX3 WDR77 PSMB10 RASGRP2 TMSB10 FZD10 SDC3 BANF1 PPP1R1A WDR12 EEF1D RUVBL1 GOT2 BCLAF1 CPM TIAM1 SLC20A1 PSMC6 CDKN1A SLC3A2 TRPS1 EN1 COL2A1 POU3F2 ZC3H15 TRIL MPHOSPH10 EIF4A2 APOOL TMEM64 ENTPD6 DLG1 ARID4B WWC2 DDX27 EFNA2 SESN2 EMC7 TLX2 TMEM147 GFER TRIB3 ABCF1 ATF4 RPF1 GALNT11 NUDC PRKAR2B SNRPD3 MLF2 HIKESHI MACROH2A1 SORBS2 EPHA8 CACNA1A CEBPB CENPB FGF18 KIT GALNT7 CNPY1 ALDH18A1 NOP56 SLC39A7 DNAJC8 KRTCAP2 TOP2B CCT8 MAB21L2 MLLT3 TIMM17A AIMP1 TRIM71 RYBP MYDGF NAA16 SOD2 NPTX2 TBC1D10B CHCHD2 IRF2BPL LSM12 SLC49A4 NRP2 ATF3 TFRC BTF3L4 BNIP3L TMEM97 AXIN2 CTDSP1 PALLD DUSP19 MKRN1 VEGFA DNMT3B ATXN7L3B USP15 DNAJC7 KLHL14 EN2 ZFHX3 YDJC HAX1 PTEN PSPH ENPP2 CARS1 RSL24D1 LARS1 EXOSC2 UQCRQ MTUS1
Column: media-12.xlsx-MB-Gene

Genes (303): ERH PLEKHJ1 SUMO1 RBP1 MT-ND4L RPS21 PLAUR SGK1 RRM2 MYBBP1A OPCML DNAJC3 UTRN SIN3B MT-ND2 ROBO2 PHF21A AFF1 CELF2 PDGFA MT-ND5 EIF2S1 TLE5 DYNC1I2 PHOX2B GRINA PDXK RPL37 ADGRL3 ZNRD2 ATP8A1 EHMT1 SIVA1 TXNIP HES5 RPL34 SNRPD1 NAMPT NEDD9 EIF5B TLE2 LSM4 HPRT1 GAL3ST1 NEBL THOC7 RPF2 ZMYND8 RPL13A SDK2 FBLN1 SMOC1 PTPRZ1 BZW2 CTSF POLR2C TXNDC16 TLE1 RMND5B MRPL12 FOLR1 CMTM8 DCAF7 SCD DNAJA2 PLAT ALDH1L2 TNFRSF21 DHX15 PTN RHPN2 PSMA7 IFT25 NTRK2 ETFB TRA2A RPL22L1 MYL6 GAS2L3 MGA BOLA2 COX17 EBNA1BP2 SELENOH PHF5A MT-ND1 GJA1 PPID DIO3 PDGFRA TTC3 RPSA CALM1 FHOD3 FAM110D IRX3 SNU13 MCM7 G2E3 CACNA1G KLHL4 CCDC191 RPL36A PLK4 ST8SIA4 ORC6 DENR H1-5 SRP19 NHP2 APLP2 ARRDC4 TTC28 CYP26B1 MSX2 ZBTB20 YRDC HOXA2 HSP90AB1 AKAP12 ANXA2 DPYSL5 SNRPB GMNN LDHB LY6H DHX9 CISD1 KDM7A TUBGCP2 VEZF1 NFE2L2 CADM1 LLPH GSPT1 SESN3 ANAPC11 TWIST1 DDHD2 JAG1 RPS27L MYO10 CXADR EGR2 MRPL18 MRPL42 TXNL1 NBEA EZR CTTNBP2 SLBP ACTB TUBB2B CHD3 RPGRIP1 TMEM59 TSC22D1 FYRD1 DBI DSP SOX18 TMA7 ADAM12 PUF60 POLR2K HOXB2 CASZ1 IDH3G MEST KLHDC8A HIVEP2 NEDD4 PPP2R2B ATP1B1 SCLT1 CYB5A DUT MT-CO2 IFT81 JUN MAFB P3H2 ANKRD11 FAM133B ZNHIT3 CDH2 RAP2B MTHFD1 RPL10 MRPL34 MT-ATP6 OXA1L CTNND2 SFRP1 MT-CO3 RRAS2 HOXB1 PRSS23 TBL1XR1 VLDLR TXNL4A PCBP1 NKX2-3 RSRC2 PDZD4 CAPRIN1 SNRPG PDLIM4 CRYZ BZW1 UNC5C TBCB HSPA4 TPM1 POLR2G EFNB1 FAT1 PMP22 SNX30 TLE4 PLA2G7 CEP164 NAV2 PRDM13 PPP2CA OGT SMC1A PDE11A SLC2A1 DDIT4 JAM3 EIF4B DDX39A PNO1 KDM2B LPAR1 TXNRD1 RPL41 RBMXL1 HELZ FLT1 SKP1 DMD CDH11 EIF4E COX5A ARL6IP4 RTN3 ERI3 NUAK1 ARPC5L PRODH2 MRPL20 TNRC6B ELFN1 PARK7 ANGPT1 CRABP1 EIF1AX ACO1 FHDC1 FXR1 SNRNP25 SFRP2 FCF1 UBE2E2 LAMA1 JAK2 ID3 C1QBP XBP1 CHCHD4 BASP1 BAX PTPRS SRSF2 HRAS SPATA13 CNOT3 GCSH NR6A1 NREP GUK1 TIPIN SULF1 TSHZ1 CABP7 PYGB SALL1 IDH2 TRPC4AP DDAH2 YPEL3 PAPSS1 PIK3IP1 SLC7A7 MXD4 IFITM1 ATIC NPM3 LRATD1 RANBP1 SPARC
Column: media-12.xlsx-HB-Gene

Genes (54): HOXB2 TGFB1 LGALS2 EGR2 FGF8 KRT18 KRT8 SOX10 TTR TWIST1 ETS1 AFP HNF4A TBXT DLX5 GBX1 PTCH1 EN1 FOXD3 MYL7 TNNT2 FOXA2 SOX1 ACTA2 NOTO FOXC2 SIX3 FOXC1 AMN TBX6 TFAP2A WNT1 EPCAM GBX2 PAX8 PAX2 TFAP2B OTX2 PAX5 SHH CDH2 EN2 NKX6-1 HOXA2 CUBN HOXB3 PRRX2 SOX2 GRHL2 VIL1 APOB CDH1 SOX3 APOA1
Column: media-14.xlsx-Sheet1-Gene

Paper: PMC11370589 (part 3 of 3)
